Gene lists read by software from the paper's tables and supplementary files (Rummagene). Names were converted to human gene symbols, whatever the organism studied; row order is not kept.

Genes (18): FAU, PSMD1, RPS13, RPS15, RPS16, RPS17, RPS18, RPS19, RPS20, RPS21, RPS23, RPS24, RPS25, RPS26, RPS27, RPS28, RPS29, RPS5
Column: mmc1.docx-0-

Paper: PMC8590623
